Paper: PMC9169991
Gene lists read by software from the paper's tables and supplementary files (Rummagene). Names were converted to human gene symbols, whatever the organism studied; row order is not kept.

Column: v1.xml-TABLE_3-Autoantibodies
Genes (12): KCNRG, SOX10, HDC, TGM4, DDC, IL22, BPIFB1, NLRP5, SERPINB3, CYP1A2, GAD2, PTPRN
